Source: Rummagene, which extracts columns of genes from supplementary tables. Genes are given as human symbols even where the study used another organism, and not in the table's order.

Genes (15): AMOTL2, ANKRD1, CCN1, CCN2, GAPDH, IGFBP3, MIGA1, MIGA2, MST1, STK3, TEAD1, TEAD2, TEAD3, TEAD4, YAP1
Column: 41419_2023_6312_MOESM1_ESM.docx-0-Gene_symbol
Caption: of mRNA is presented as fold change. Primer sequences are listed in Supplementary Table **S1**  Supplementary Information

Paper: PMC10682431
